Source: Rummagene, which extracts columns of genes from supplementary tables. Genes are given as human symbols even where the study used another organism, and not in the table's order.

Genes (5): C6, C5, C9, C7, C4A
Column: SC-015-D4SC02967D-s001.pdf-5-C3

Genes (8): F2, C9, C6, C5, C3, C4A, C7, F5
Column: SC-015-D4SC02967D-s001.pdf-7-C4

Paper: PMC11268464
